Gene lists read by software from the paper's tables and supplementary files (Rummagene). Names were converted to human gene symbols, whatever the organism studied; row order is not kept.

Genes (15): EPCAM, KRT14, KRT15, KRT16, KRT17, KRT18, KRT19, KRT5, KRT6A, KRT6B, KRT6C, KRT8, KRTCAP3, SFN, SFTPB
Column: CAM4-8-3072-s002.xlsx-Table_S3-Table_S3_Cell_type_specific_markers
Caption: The complete spreadsheet of the sequencing metrics is presented in the Supplemental Information (Table **S4**)  Click here for additional data file

Genes (15): CD151, CDK7, DDR1, FGFR2, FGFR3, FGFR4, KDR, NAP1L1, NRP1, OPTN, PROCR, S1PR1, SELENBP1, TEK, TNFRSF12A
Column: CAM4-8-3072-s002.xlsx-Table_S3-Unnamed_1
Caption: The complete spreadsheet of the sequencing metrics is presented in the Supplemental Information (Table **S4**)  Click here for additional data file

Genes (28): ALPL, BST1, CD93, CEACAM3, CPPED1, CREB5, CRISPLD2, CSF3R, CXCR2, CYP4F3, DYSF, FCAR, FCGR3B, FPR1, FPR2, G0S2, HPSE, KCNJ15, LILRB2, MGAM, MME, PDE4B, S100A12, SIGLEC5, SLC22A4, SLC25A37, TECPR2, TNFRSF10C
Column: CAM4-8-3072-s002.xlsx-Table_S3-Unnamed_2
Caption: The complete spreadsheet of the sequencing metrics is presented in the Supplemental Information (Table **S4**)  Click here for additional data file

Genes (38): APOBEC3A, ASAH1, CD14, CD300E, CD300LB, CD300LF, CD33, CSF2RA, CSF3R, CTSW, CXCR5, DAG1, DOK1, ERBB2, FCGR1A, FCGR3A, FCN1, FOSB, G0S2, GNLY, HLA-DRA, IL1B, IL2RB, ITGAM, KLF6, LAIR2, LIPA, LYZ, NAMPT, NFKBIA, PLAUR, S100A8, S100A9, SAMHD1, SOD2, TREM1, TSPAN14, VCAN
Column: CAM4-8-3072-s002.xlsx-Table_S3-Unnamed_3
Caption: The complete spreadsheet of the sequencing metrics is presented in the Supplemental Information (Table **S4**)  Click here for additional data file

Genes (33): ANOS1, APOE, ATG7, BCAT1, CCL7, CD163, CD68, CD84, CHI3L1, CHIT1, CLEC5A, COL8A2, COLEC12, CTSK, CXCL5, CYBB, DNASE2B, EMP1, FDX1, FN1, GM2A, GPC4, MARCO, ME1, MS4A4A, MSR1, PCOLCE2, PTGDS, RAI14, SCARB2, SCG5, SGMS1, SULT1C2
Column: CAM4-8-3072-s002.xlsx-Table_S3-Unnamed_4
Caption: The complete spreadsheet of the sequencing metrics is presented in the Supplemental Information (Table **S4**)  Click here for additional data file

Genes (44): ABCG2, BLVRB, CARD9, CCL1, CCL13, CCL17, CCL22, CD1A, CD1B, CD1C, CD1E, CD209, CH25H, CLEC10A, CSF1R, CTNS, DCSTAMP, EBI3, F13A1, FABP4, FZD2, GSTT1, GUCA1A, HS3ST2, HSD11B1, IDO1, IL3RA, LAMP3, LMAN2L, MMP12, MS4A6A, NPR1, NUDT9, OAS3, PDXK, PPARG, PPFIBP2, PREP, RAP1GAP, SLC26A6, SLC7A8, SYT17, TACSTD2, VASH1
Column: CAM4-8-3072-s002.xlsx-Table_S3-Unnamed_5
Caption: The complete spreadsheet of the sequencing metrics is presented in the Supplemental Information (Table **S4**)  Click here for additional data file

Genes (53): ADARB1, ALDH1B1, ATL2, BCL2, CDC5L, DUSP4, FGF18, FOXJ1, FUT5, FZR1, GTF3C1, GZMB, IGFBP5, IL21R, KIR2DL3, KIR2DS1, KIR2DS2, KIR2DS5, KIR3DL1, KIR3DL2, KIR3DL3, KIR3DS1, LDB3, LPCAT4, MADD, MAPRE3, MCM3AP, MPPED1, MRC2, MUC3B, NCR1, PDLIM4, PLA2G6, PMEPA1, PPP4R3A, PRX, PSMD4, RRAD, S1PR5, SGMS1, SLC30A5, SPN, SPON2, TBXA2R, TCTN2, TINAGL1, TRAPPC9, TRPV6, XCL1, XCL2, ZNF205, ZNF528, ZNF747
Column: CAM4-8-3072-s002.xlsx-Table_S3-Unnamed_6
Caption: The complete spreadsheet of the sequencing metrics is presented in the Supplemental Information (Table **S4**)  Click here for additional data file

Genes (28): ABCB4, BACH2, BCL11A, BLK, BLNK, CCR9, CD19, CD72, COCH, CR2, DTNB, FCRL2, GLDC, GNG7, HLA-DOB, HLA-DQA1, IGL, MEF2C, MICAL3, MS4A1, OSBPL10, PNOC, QRSL1, SCN3A, SLC15A2, SPIB, TCL1A, TNFRSF17
Column: CAM4-8-3072-s002.xlsx-Table_S3-Unnamed_7
Caption: The complete spreadsheet of the sequencing metrics is presented in the Supplemental Information (Table **S4**)  Click here for additional data file

Genes (18): BCL11B, CD2, CD28, CD3D, CD3E, CD3G, CD6, CD96, GIMAP5, ITM2A, LCK, NCALD, NCOR2, PRKCQ, SH2D1A, SKAP1, TRA, TRAT1
Column: CAM4-8-3072-s002.xlsx-Table_S3-Unnamed_8
Caption: The complete spreadsheet of the sequencing metrics is presented in the Supplemental Information (Table **S4**)  Click here for additional data file

Genes (76): ADCY1, AHI1, ANK1, ANP32B, APBB2, APOD, ASF1A, ATF2, ATP9A, BATF, BIRC5, BORA, BST2, BTG3, CCL4, CD28, CD38, CD70, CDC25C, CDC7, CENPF, CSF2, CTLA4, CXCR6, DDX50, DGKI, DHFR, DOK5, DPP4, DUSP5, EGFL6, EVI5, FAM111A, FRYL, GATA3, GGT1, GOLGA8A, GSTA4, HBEGF, HELLS, ICOS, IFNG, IL12RB2, IL22, IL26, ITM2A, LAIR2, LIMA1, LRBA, LRP8, LRRN3, LTA, MB, MICAL2, NAP1L4, NEIL3, NUP107, PHEX, PHF10, PMCH, PPP2R5C, PTGIS, RPA1, SEC24C, SGCB, SLC25A12, SLC39A14, SMAD2, SNRPD1, SRSF10, SYNGR3, TRA, UBE2L3, WDHD1, YME1L1, ZBTB32
Column: CAM4-8-3072-s002.xlsx-Table_S3-Unnamed_9
Caption: The complete spreadsheet of the sequencing metrics is presented in the Supplemental Information (Table **S4**)  Click here for additional data file

Genes (36): ABT1, APBA2, ARHGAP8, CAMLG, CD8A, CD8B, CDKN2AIP, DNAJB1, FLT3LG, GADD45A, GZMM, HAUS3, KAT6A, KLF9, LEPROTL1, LIME1, PF4, PPP1R2, PRF1, PRR5, RBM3, SF1, SLC16A7, SRSF7, TBCC, THUMPD1, TLE5, TMC6, TMEM259, TSC22D3, VAMP2, ZEB1, ZFP36L2, ZNF22, ZNF609, ZNF91
Column: CAM4-8-3072-s002.xlsx-Table_S3-Unnamed_10
Caption: The complete spreadsheet of the sequencing metrics is presented in the Supplemental Information (Table **S4**)  Click here for additional data file

Genes (16): APBA2, APOL3, CTSW, DUSP2, GNLY, GZMA, GZMH, KLRB1, KLRD1, KLRF1, KLRK1, NKG7, RORA, RUNX3, SIGIRR, ZBTB16
Column: CAM4-8-3072-s002.xlsx-Table_S3-Unnamed_11
Caption: The complete spreadsheet of the sequencing metrics is presented in the Supplemental Information (Table **S4**)  Click here for additional data file

Genes (5): CD14, FCGR3A, FCGR3B, FUT4, HLA-DRA
Column: CAM4-8-3072-s002.xlsx-Table_S3-Unnamed_12
Caption: The complete spreadsheet of the sequencing metrics is presented in the Supplemental Information (Table **S4**)  Click here for additional data file

Genes (7): ARG1, CD163, IL6, MRC1, MSR1, PPARG, TREM2
Column: CAM4-8-3072-s002.xlsx-Table_S3-Unnamed_14
Caption: The complete spreadsheet of the sequencing metrics is presented in the Supplemental Information (Table **S4**)  Click here for additional data file

Genes (165): ABCG1, ABL2, ACOT7, ACP5, ACTN1, ADAM17, ADAMTSL4, ALDH2, ALOX5, AMIGO2, ANXA1, APLP2, APOC1, ARHGAP18, ARL2, ARL6IP1, ATP5IF1, ATP5MK, ATP5PF, ATP6AP1, ATP6V0E1, ATP6V1F, B3GNT5, BBLN, BHLHE41, BRD2, C1QA, C1QB, C1QC, C1orf162, CALM1, CCDC88A, CD52, CD59, CD68, CD74, CD81, CITED2, COMT, COPS9, CORO1C, COX17, CSTB, CTSZ, CXCL16, CYB5A, DAB2, DDIT3, DNAJB1, DNAJB4, DYNLL1, DYNLRB1, EGR1, ELOB, EML4, ERH, FABP4, FABP5, FCGRT, FOS, FTL, GAA, GCHFR, GLIPR2, GLRX, GLUL, GNAS, GNG5, GPX1, GPX4, GRINA, GRN, HDDC2, HEXA, HLA-DPA1, HNMT, HSPH1, INHBA, INTS6, KLF4, KLF6, LAMP1, LAMTOR1, LGALS3, LGALS3BP, LMNA, LPL, LRP1, LSM6, LY6E, LYPLA1, MARCO, MCEMP1, MRC1, MS4A7, MYL6, NAMPT, NCEH1, NDUFA1, NDUFA3, NDUFAF3, NDUFB1, NDUFB2, NDUFB7, NDUFS5, NEDD8, NOP10, NUCB1, OASL, OPN3, OST4, PCOLCE2, PEBP1, PHLDA3, PLA2G15, PLAAT3, PNPLA6, POLR2L, PPARG, PPIC, PPP1R10, PSMA7, QSOX1, RAC1, RGCC, RHOB, RMDN3, RND3, ROMO1, RPS27L, RTN4, S100A10, S100A11, S100A13, S100A6, SAMHD1, SAP18, SCP2, SERF2, SERPING1, SERPINH1, SERTAD1, SH3BGRL3, SLC5A3, SMCO4, SMIM30, STOM, SVIL, TCEAL4, TFRC, TIMP2, TMBIM6, TMEM50A, TMSB10, TMSB4X, TRMT112, TYROBP, UBB, UBL5, UQCR10, UQCR11, UQCRQ, VAMP8, VIM, VSIG4
Column: CAM4-8-3072-s002.xlsx-Table_S4-Table_S4_Hub_JUN_encompassing_genes
Caption: The complete spreadsheet of the sequencing metrics is presented in the Supplemental Information (Table **S4**)  Click here for additional data file

Genes (79): ABCC5, ADGRF5, ALDH3A1, ALDOA, AQP3, B2M, B3GNT7, C16orf89, CDKN2A, CEACAM6, CES1, CIT, CPM, CSTA, CSTB, DNAJC19, DUSP1, ELF3, FTH1, FXYD3, GAPDH, GEM, GLS, GPNMB, GPRC5A, GPX2, GSTA1, HLA-DRB1, HOPX, HSPA1A, HSPA6, ICAM1, IFI27, IFI6, IGFBP2, ISG15, JUN, KRT17, KRT6A, LAMTOR4, MALL, MRPL40, MS4A15, MT2A, NAPSA, NDUFB5, NQO1, NTS, PARL, PERP, PIGR, PRDX1, RHOB, RNASE1, RND1, RPL18A, RPL22L1, RPS7, S100A11, S100A13, S100A2, SCGB3A2, SERPINH1, SFTA2, SFTPB, SLC25A5, SLC34A2, SLC5A3, SOX4, SPINK1, STEAP4, SUSD2, TCIM, TMPRSS2, TPI1, TRAM1, TSPAN4, TXN, UBE2L3
Column: CAM4-8-3072-s002.xlsx-Table_S5-Table_S5_Differential_expressed_genes_between_two_subsets_of_epithelial_cells
Caption: The complete spreadsheet of the sequencing metrics is presented in the Supplemental Information (Table **S4**)  Click here for additional data file

Paper: PMC6558497
